Paper: PMC12661044 (part 9 of 12)
Gene lists read by software from the paper's tables and supplementary files (Rummagene). Names were converted to human gene symbols, whatever the organism studied; row order is not kept.

Column: 41598_2025_23435_MOESM9_ESM.xlsx-GDSC_PDX_TCGA_MITOSISi_EC_S2-Gene_Symbol; 41598_2025_23435_MOESM9_ESM.xlsx-GDSC_PDX_TCGA_MITOSISi_EC_S4-Gene_Symbol
Genes (877): MICALL2 LIG1 ADA PHLDB2 TSPAN13 PHLDA1 ITGA3 EFNA1 TSKU ARHGEF5 IFI27 PTPN7 GAS6 SLC25A19 C19orf33 CLEC11A ZNF107 YES1 ACSS1 BLNK PTPN22 TANC1 AREG RAB32 CHI3L2 STARD10 CBFA2T3 MYOF AIF1 ARHGAP45 P2RX5 IGFBP6 HLA-DRA CEP15 PLAU ADIRF ACTN1 NUP210 NECTIN3 CDS1 WWC2 FAM117A DAB2 CYB5R2 TPBG MAL2 CCL3 CRIM1 SEMA3C MOCOS MECOM PYCARD HCFC1R1 KLF5 TESC SSBP2 LAMB3 C16orf54 NTN4 MAP4K1 PMP22 ZFP82 DNAJC12 FJX1 CD300A NREP SPRY2 EGR1 MPDZ RAG2 PINK1 TUBA1A SLC43A3 GPR18 CD276 SRGN PAWR EFEMP2 ORC1 LGALS3BP LAMC1 SCG2 SLCO1B3 HTRA1 SNX7 FRMD6 SOWAHC DOCK10 AMIGO2 CAMK2N1 CCR7 SLC67A1 VAV1 GOLM1 CAPN2 ITGA4 CTNNA1 CTSB DUSP23 LAYN GNG11 GPX7 PITX2 CBR1 PRSS57 RND3 S100A11 RNASE2 PLEKHO1 GEM USP44 EAF2 BACE2 SPINT2 RHPN2 TRIP6 AJUBA ATAD5 CPE CORO1A TPM1 COL4A1 ADORA2B CEMIP2 S100A6 TSPAN4 IER3 SNX24 GZMB ITGA6 CSTA AHNAK2 MS4A3 CLDN4 LARP6 COL4A2 ENAH CKAP4 SPN LAT2 FKBP10 FLT3 PMEPA1 BIN2 LUM ABCC3 CTTN AFAP1 IRAG2 RRAGD ZNF22 BATF TSTD1 SLC44A3 HTRA3 PLEK FNBP1 LMNA LAIR1 TM4SF1 PLOD1 LAPTM5 HMGB1 SDC2 NUPR1 FBXO43 GPRC5C THBS1 SERPINE1 WWTR1 FGFBP1 HLA-DRB5 PTK2 TBX3 TSPAN1 SELENOW BCL11B CMTM4 MS4A1 AHR ANXA4 FAM241B ANXA2 LAMC2 SH3D19 AKNA LY86 TACSTD2 NNMT MND1 GNPDA1 CNTRL SMAGP ZNF671 COCH ZNF100 PPP1R13L CST7 S100A14 MYO1E TMC4 RBM38 RGS16 IGF2BP2 TM6SF1 TGFBI GFI1 RBBP4 ARHGAP30 EVI2A TNNT1 PARVA SERPINB5 FLNC TRAF3IP3 DPYSL3 NAV2 EFEMP1 TAGLN GLCCI1 C4orf46 GPX2 BLM ARID3A MICAL1 STC2 ENC1 FUCA2 NASP FAM43A P3H4 CAP2 MT2A RASAL3 DNTT TUSC3 KRT7 SNX9 TNC PLEKHA1 MARCKS AXL KRT19 SERPINB6 LAMA3 IER5L SVIL RAG1 BIN1 BLVRB COPZ2 RARRES1 DUSP4 TOM1L1 IL18 VEGFC TRIM47 ERRFI1 PLEK2 MXRA7 CLDN7 JUN CDCP1 CNN3 CALD1 AP1M2 FLI1 WLS YAP1 GBP3 TSC22D1 UGT3A2 HCLS1 TIMP2 S100P RFTN1 ATP9A TMEFF2 FMNL2 RASEF METRN MTCL1 PCBD1 KRT17 ZNF708 ITGB5 TNFRSF11B TFPI GCSAM ZBTB38 ZNF92 FOXQ1 LTB PDLIM1 RHOD MANBAL CAV2 ADM CCDC28B LCK MLPH RFXAP KCNK1 SIPA1L2 PRKD1 TMEM98 RAB34 GNA11 SLC17A9 TPD52L1 LY75 LCP1 STEAP1 PXDC1 DKK3 MEF2C MGST1 EPS8 FNDC3B CD74 CDC25A ALOX5AP SLC43A1 CD247 LBR JAKMIP2 POPDC3 RNASEH2B CAMSAP2 DPCD TCF4 HSPA1A RCSD1 CST6 BHLHE40 CDC42BPB CLIP4 ALDH5A1 SERPINE2 WASL RASSF2 COXFA4L3 PLCG2 MLF1 TNF EPHA2 RRAS CD38 CTSL CALU SNAI2 SEMA3A HHEX POLQ MAP1B TIPE2 NR2F2 SQOR FZD6 SQSTM1 RBMS3 PRXL2C EMB GSN TNFRSF12A TGIF1 CD69 SPR CA12 CD83 ITPRIPL2 TJP1 MTARC2 MYO1B HCST STAP1 HSPB8 CXCL2 DHX32 SLC16A4 TEAD4 UPP1 PXK SAMSN1 AGR2 S100A10 NFKBIZ SH2D4A CRYAB TOP2B RHEX CTSZ HSPA2 SELL N4BP2L1 CRAT UGCG SERPINH1 DSTN CST3 S100A16 SHROOM3 AKR1C2 IGFBP7 SLPI ARHGDIB AHNAK GAS1 CD151 ELF1 RHOH PTGFRN CD52 CDH2 INHBB CACNA2D3 ADAM9 VRK1 TNFAIP8 GNG12 COL5A1 CTSV CD79B ATF5 GIPC1 SFN GYPC PLPP2 CAVIN1 IGFLR1 ST6GAL1 MYO1C TPST1 LTBR LYL1 RNASE4 WIPF1 ESRP2 PDE7A SUSD3 POU2AF1 CAV1 TLCD1 TMEM170B LIMCH1 SRXN1 LAT NRN1 PTPN6 NRROS PGAP4 CARD8 EVI2B MYO1F FTH1 NPDC1 NCKAP1 PDIK1L COL12A1 ATP8B1 HSPA1B EBF1 HTATIP2 SH2D3C TPM2 IFI6 FAM114A1 FBXO32 CTDSPL LEF1 ITGAL MDK COL1A2 LPXN MITF PRAC1 CXCL8 ESRP1 LTBP2 PACSIN3 BCL2 MYC TRIM2 INPP1 RIN2 BMP4 APBB1IP ALK PTPRK F3 ICAM2 OPTN CLEC2B RBPMS PVRIG RAI14 GPR87 PLPP3 KLF4 ALDH1A3 LURAP1L FZD7 CD55 HEBP1 TAF5 NCKAP1L TMBIM1 TIFA TSPAN15 MET CDH3 HLA-DQA1 ANXA1 CYSTM1 APLP2 DKK1 BAIAP2L1 BLVRA PPARG FOS LMO2 NLRC3 MPZL2 ATP1B1 RUNX3 HVCN1 SYK E2F8 BCL9L PROCR KLHL6 SYTL2 MEIS1 SERTAD4 ACSL5 LRP11 EVA1A CD48 BEND5 FOSL1 ID1 MYCBP2 TMEM51 ANXA10 BAHCC1 SPP1 CENPU MYO6 N4BP2 CXCR4 P2RX1 DUSP1 WDFY4 PLBD1 ME1 DHRS3 RASGRP2 ASAP2 RUBCNL CYBA ARHGEF10 PDGFC S100A13 C1R DUSP2 CTBP2 SPOCK1 RGS20 PHLDA2 BCAR3 CLECL1 CEBPD ASPH MSANTD3 ITGAV PLAT S1PR4 IKZF1 TUSC1 RGS13 PTGR1 NFATC3 FOXC1 BDNF MYO1G GTF2IRD1 COL17A1 TMEM45A FOXD1 MYL9 MGLL LGALS3 EMP2 PYGL MYLK MOB3A GIMAP2 MT1E ITGA2 BAG3 CENPV SLA CTSG EMP1 ANK3 CSK APP ITGB1 RAB11FIP5 TNFRSF17 CD53 SH3PXD2B MNDA RHOBTB3 ARMH1 ANXA5 DSP PTPRC GPC1 NIBAN2 MISP CDC42EP3 TBC1D10C GALNT11 GNAI1 PTPRM EDN1 NFIB STK10 TMEM131L EGFR PROSER2 COL16A1 HIBADH LIMA1 MATN2 FLRT3 VASN ITGB2 CD79A C3 CCDC80 HLA-DQB1 XYLT1 ALDH2 NELL2 IRF8 KIFC3 TRNP1 PDP1 KRT8 PRSS23 CHST11 ELF3 COL18A1 GPX8 MCM2 RAB31 THAP10 COL8A1 SLAIN1 AKR1C1 CCN1 PAPSS2 MBOAT2 TP53I3 AMER2 NPY TLE1 SERPINB1 RAB38 RGS18 FST E2F2 CDH1 KRT15 OSBPL1A C1S TFAP2C CDC14B SHC1 DEF6 SPARC GPRC5A ADGRL2 TWIST1 SIX4 RHOC EXT1 THSD4 CCN2 LSR PTPRCAP PRKCB CADM1 BATF3 PIK3AP1 DDR1 GALNT3 GAS2L3 DUSP5 MX1 AVPI1 NQO1 MMP1 ALDH3A2 EPB41L4B NINJ1 TGM2 F2RL1 ADAMTS1 CXCL1 SGK1 ST6GALNAC2 CORO7 FES INHBA TNFSF13B MIMS2 LAMB2 WIPI1 SULF2 SUMF1 NECTIN2 CTSS ARHGAP19 CFL2 KRT80 CLIC3 LAPTM4B IL1A MMP14 CCND1 CYTIP GNA15 SDC4 HES1 LST1 LAMP5 NT5E GIMAP7 CAVIN3 TCL1A RABGAP1L ZNF462 MTUS1 TACC2 EVL SPATS2L LMNB1 S100A2 TSPAN8 UACA DCK ASPHD1 ADGRA3 PTPN12 TWF1 PLEC LOXL1 RAB13 LRRC8C TUBB6 IGFBP2 ARHGAP29 TGFB1I1 CD59 FERMT3 SACK1H RAMP1 LCN2 LCP2 BAMBI FERMT2 KRT18 AKAP12 JCHAIN ST8SIA4 TFPI2 FHL2 GRAMD2B RNASE6 FAT1 SLFN11 DIP2C PPP1R26 PRNP HLA-DPA1 TNFRSF21 PLOD2 ARL4C IFIT1 PRR15 EZH2 CELF2 NEK6 FN1 FSTL1 PLK2 LGMN AEBP1 DLC1 SATB1 EPCAM PRKAG2 KRT81 GLRX RAB17 ACAP1 GULP1 SGCE DCBLD2 STAT5A PLAUR ANXA3 PAM PON2 PAG1 PTPRF ATP8B4 CD3D QPCT STAP2 DSG2 LAMB1 MYB GPNMB GPR65 PTGES RAB25 TUBB2A KIF15 HMX2 GTSF1 CYFIP2 TMEM158 GSDME DOCK2 WWC1 COL7A1 CD70 GDF15 PPIC PLCL2 CDKN2C SDC1 TBC1D2 GMFG PIK3CG IGFBP3 CCND3 NMU IQGAP2 CTSA NHSL3 PERP P4HA2 ALPK2 CD9 MGAT4B CAST CD109 MATK TESPA1 LY6K MLLT11 SOX9 SERINC2 KDELR2 PALLD CD44 CLDN1 MVP GATA6 ARHGAP15 SIT1 IFT43

Column: 41598_2025_23435_MOESM9_ESM.xlsx-GDSC_PDX_TCGA_MITOSISi_EC_S3-Gene_Symbol
Genes (903): GZMB LMO2 ARHGAP45 ITGB2 CDH1 KRT8 MMP7 EPCAM CD48 TANC1 IFT43 RUBCNL COPZ2 JUP CST7 WIPI1 HTATIP2 CLDN4 CD109 RGS20 CD70 ATP1B1 PTPN6 SLC44A3 LAMB1 RHOD ST6GALNAC2 STAT5A S100A2 GSN SYTL2 FLNB MYCBP2 CD79A C16orf54 PTPN22 CTSA KRT19 CFL2 LRRC8C KIFC3 SDC2 TESPA1 PDP1 FBXO43 S100A16 NREP CHI3L2 MICALL2 LCK TRIM47 RFTN1 RHPN2 RASSF2 CARD8 RBMS3 SEC11C LAMA3 ZNF100 FSTL1 HTRA1 S100A13 CAST CTSL TRIM2 PDGFC PON2 TUBB2A SERPINB1 PLCL2 EVA1A S100A14 MYO1B CMTM4 TUBA1A COL17A1 IER5L COL7A1 APLP2 PTGR1 SERPINH1 AJUBA P2RX1 MMP1 SH3D19 ESRP2 ZNF462 LAPTM4B PLOD1 AHR DUSP5 SGK1 LOXL1 MLLT11 AKR1C1 CACNA2D3 WWC2 TNFRSF17 FOXQ1 ANXA1 WWTR1 IKZF1 NASP SLAIN1 NRN1 GRAMD2B N4BP2 KRT14 C1R NAV2 ALDH3A2 PITX2 FRMD6 EZH2 CD38 COL8A1 ENC1 FTH1 ADRB2 CTSV PINK1 LSR SPRY2 IQGAP2 MYOF WIPF1 LGALS3 TJP1 S100A6 MSANTD3 SMAGP IL18 SPN CLDN7 FUCA2 GPR18 PXDC1 TSPAN4 GNA11 DAB2 MT1E BIN2 CTDSPL PRR15 TFPI RASEF MNDA SNX7 AXL TRAF3IP3 SDC4 EDN1 ANXA3 FOS RBPMS LAPTM5 EMP2 KIF15 P4HA2 PYCARD CORO1A FLI1 NFIB CD83 FAT1 SNAI2 CD9 BATF CD53 CDC25A CCN2 BCL11B MICAL1 FOXL2 PTPRC LGMN GSDME FNBP1 TLE1 GAS6 PAM CSTA ADGRL2 BCL9L FGFBP1 F3 MECOM ZNF708 RBM38 CDS1 CDA SLC67A1 PPP1R26 CA12 ANK3 FOXC1 LIG1 FES PTPN12 ACSL5 C1S LAMP5 ATP8B1 KRT5 PHLDB2 PGAP4 BACE2 BLNK GNA15 SELL HES1 SIX4 LAMC1 ARHGAP15 AVPI1 MGLL ALDH5A1 CRAT KLF4 TGFB1I1 PTGFRN KRT7 EFNA1 IGFBP6 PHLDA1 AIF1 TIFA CAV2 TCL1A GFI1 RASGRP2 COL4A1 EMP1 RHOC SELENOW CYTIP KRT80 CD300A ABCC3 PDIK1L SRXN1 FERMT3 VRK1 SCEL EFEMP1 TLCD1 CCDC28B ARHGAP19 PPIC HCST MVP CBR1 CELF2 PARVA MYLK MOB3A RGS18 GALNT3 TBX3 MYL9 PALLD CST3 SEMA3C FNDC3B NPDC1 GBP3 CCR7 PDLIM1 SLCO1B3 NECTIN2 KRT81 LIMCH1 ALPK2 CDC42BPB TIMP2 MATK NMU FZD7 WASL PLEC HMGB1 CYBA COL16A1 CENPV ZNF107 CCND1 CCND3 XYLT1 CTNNA1 HMX2 NUPR1 SATB1 TSPAN1 NHSL3 BLVRA CCDC80 DPYSL3 GPX7 DCK RHBDL2 SIT1 COL1A2 HSPB8 AKNA MTCL1 NIBAN2 PRKD1 COL5A1 GDF15 CD59 LCN2 ITPRIPL2 ALK IRF8 STAP2 CALD1 LMNA SPR LAIR1 MET COCH GTSF1 SH2D4A STC2 PLPP3 LAT PTGES NLRC3 EMB S100A11 RGS16 LAT2 MIMS2 CXCL8 DKK3 GOLM1 CD151 SERPINB5 THBS1 DEF6 CCL3 EPS8 MS4A3 TPD52L1 ANXA5 ATAD5 LDAF1 BDNF BAG3 SPINT2 STARD10 APBB1IP CST6 RNASEH2B ITGA3 DUSP23 ARHGDIB MOCOS HEBP1 SAMSN1 NRROS DUSP2 MYB MANBAL COL12A1 RNASE6 CDC14B HLA-DRB5 PACSIN3 ATP8B4 NFATC3 GPC1 LY6K CAVIN3 APP SLA EGR1 CTSS RGS13 GYPC E2F2 CPE ID1 C4orf46 CRYAB RUNX3 BATF3 MAP1B FAM114A1 ACTN1 SH2D3C MPDZ CTSZ PMP22 LUM PLEKHA1 PYGL SLC25A19 RAB34 PLOD2 LST1 TM4SF1 GMFG TBC1D2 BCAR3 DUSP4 NNMT CAVIN1 S1PR4 PIK3CG EAF2 FMNL2 USP44 RFXAP GIMAP7 ELF3 ZNF22 IGFLR1 FOSL1 CSK CFAP251 LPXN UGT3A2 SLC43A3 TMEM40 RNASE2 TWIST1 PTPRF GPR87 SPP1 CEMIP2 ADAM9 PRXL2C EVI2A PAPSS2 LYL1 CD69 DHRS3 CYP24A1 TAF5 JCHAIN TPST1 SDC1 CENPU GULP1 GPX2 GPR65 P3H4 KRT6A TGM2 SLPI EXT1 COL4A2 PRKAG2 CXCR4 ASPH PRKCB KRT15 TPBG RHEX LDHB RRAS ASAP2 S100P SERTAD4 CEP15 MS4A1 SH3PXD2B NEK6 SHC1 GAS2L3 SPATS2L MXRA7 CNN3 TESC SUSD3 TMEM51 IRAG2 VASN ARID3A LAMB3 PCBD1 RAB11FIP5 POLQ CDCP1 PAG1 RABGAP1L KDELR2 TNFRSF11B MLPH FKBP10 PMEPA1 ADAMTS1 HHEX SSBP2 TNFRSF21 JAKMIP2 INHBB MGST1 F2RL1 CAP2 EPHA2 LYPD6B CYSTM1 TMC4 CORO7 GATA6 KRT13 TMEM131L PPARG PLEK2 TNFSF13B SRGN AMIGO2 TIPE2 ICAM2 CTBP2 DNAJC12 PTPN7 ITGAV FYN BMP4 HSPA1A DLC1 EPB41L4B GPRC5C SCG2 IGFBP3 GALNT11 CLEC2B RAB38 EVI2B RAB17 PLK2 FZD6 SERPINB6 TMBIM1 NPY JUN EVL AKAP12 ARL4C RAMP1 QPCT SPARC GNPDA1 ITGAL CAMK2N1 COL18A1 TACSTD2 TP53I3 IGFBP7 GLRX PROSER2 GIPC1 SEMA3A CTSG CXCL2 DHX32 SNX9 MYO1F HCFC1R1 FLNC NT5E NTN4 NCKAP1 MDK ITGB1 BIN1 RCSD1 MLF1 PPP1R13L RAB32 ACSS1 TPM1 MCM2 LCP2 ADIRF SLFN11 DPCD STK10 EBF1 WDFY4 PIK3AP1 HLA-DQA1 DOCK2 PVRIG MISP MPZL2 LY86 TUSC3 TPM2 FJX1 HIBADH SLC17A9 TEAD4 ARHGEF5 OSBPL1A MEIS1 TNFAIP8 ANXA10 GPRC5A ATF5 POU2AF1 IL1A ST6GAL1 MAP4K1 CD52 LIMA1 RHOH TNNT1 PTPRM ENAH SULF2 C19orf33 ZBTB38 SLC16A4 FLRT3 GPNMB IFI27 MGAT4B INPP1 MT2A LAMC2 CDKN2C PRNP CLIP4 MEF2C ZNF92 ALOX5AP DSG2 CD55 FERMT2 MYO1E PLEK CD79B LITAF RAB25 RASAL3 TBC1D10C AKR1C2 PXK MTARC2 RAI14 NINJ1 LAMB2 SQSTM1 ALDH1A3 DCBLD2 SYK PLAT HLA-DQB1 ADM CD276 ELF1 SNX24 BLVRB AREG PLBD1 POPDC3 ESRP1 P2RX5 CD44 LMNB1 RAB13 IER3 PLAU TRIP6 AP1M2 RIN2 S1PR5 AHNAK NECTIN3 GEM TMEM170B MAL2 PLAUR DNTT PTK2 RARRES1 AMER2 LURAP1L PLCG2 NQO1 TGIF1 TUSC1 MTUS1 PLPP2 GTF2IRD1 LTBR LGALS3BP CDH2 LAYN NCKAP1L C3 CKAP4 MITF CADM1 HLA-DRA BAHCC1 CEBPD MYC STAP1 MYO6 CTSB ADORA2B LTBP2 CYB5R2 TOP2B DSP INHBA HVCN1 ARHGAP30 ODC1 MND1 NELL2 TM6SF1 CLECL1 TSPAN8 ZFP82 BAIAP2L1 AEBP1 AHNAK2 PAWR CDH3 BHLHE40 NUP210 BLM TMEM158 RAG1 FAM117A ITGA2 NR2F2 ASPHD1 CLEC11A N4BP2L1 MATN2 ZNF671 COXFA4L3 PRSS23 SOWAHC CLIC3 CXCL1 CAMSAP2 TNC ITGA4 ANXA4 ARMH1 GPX8 METRN EGFR RND3 ITGA6 RAB31 SERPINE2 TSC22D1 KCNK1 AFAP1 SOX9 EFEMP2 LTB DOCK10 TMEFF2 TUBB6 IGFBP2 TSPAN15 CRABP2 UPP1 RBBP4 CDC42EP3 MX1 SERINC2 E2F8 ITGB5 ACAP1 MYO1G PRAC1 SUMF1 GNAI1 DSTN HLA-DPA1 TSPAN13 GLCCI1 DKK1 HSPA2 CAPN2 ST8SIA4 PRSS57 LARP6 WLS SLC43A1 TGFBI LBR CHST11 FST CNTRL FAM43A ATP9A ORC1 KLF5 TACC2 S100A10 HCLS1 GNG12 CCN1 SVIL PTPRK SFN GNG11 ERRFI1 MBOAT2 TNF FN1 IFI6 TOM1L1 SQOR OPTN PLEKHO1 ME1 GAS1 TMEM45A GIMAP2 DDR1 WWC1 FBXO32 LY75 TMEM98 GCSAM VAV1 HSPA1B KHDRBS3 SACK1H DUSP1 FILIP1L HTRA3 UACA TAGLN RRAGD FHL2 KLHL6 ARHGAP29 SIPA1L2 RHOBTB3 SERPINE1 IFIT1 BAMBI DIP2C KRT18 MARCKS PROCR VEGFC IGF2BP2 STEAP1 CD74 CAV1 SGCE MUC20 CYFIP2 MMP14 RNASE4 TFAP2C TRNP1 PTPRCAP SPOCK1 CLDN1 FOXD1 MYO1C CALU BEND5 YES1 TSTD1 AGR2 ARHGEF10 TSKU TCF4 KRT17 THAP10 LEF1 CD3D NFKBIZ ADGRA3 TNFRSF12A CD247 ANXA2 LRP11 ALDH2 PDE7A TFPI2 YAP1 PHLDA2 CTTN LCP1 RAG2 CBFA2T3 TWF1 SHROOM3 CRIM1 FLT3 PERP FAM241B UGCG ADA BCL2

Column: 41598_2025_23435_MOESM9_ESM.xlsx-GDSC_PDX_TCGA_MITOSISi_EMC_S1-Gene_Symbol; 41598_2025_23435_MOESM9_ESM.xlsx-GDSC_PDX_TCGA_MITOSISi_EMC_S3-Gene_Symbol
Genes (789): EPCAM PLCL2 AHNAK2 S100A13 FOXL2 CDCP1 P3H4 TSPAN4 SLFN11 FAM114A1 CARD8 MYO1F APBB1IP PTPN12 GTF2IRD1 C4orf46 IRAG2 POLQ MYO6 PRSS23 COL17A1 CCND1 PRKAG2 AHR QPCT TNFSF13B HSPA1A PTPRF DUSP4 COL8A1 IGFBP6 KIFC3 KRT5 LYPD6B HVCN1 ATP8B1 MTCL1 GBP3 CDC25A CDH3 SQOR YES1 TFPI PLBD1 AGR2 CCDC80 S100A6 STAT5A VRK1 LDAF1 PACSIN3 GMFG TNFRSF21 CLDN7 S100A14 ATP9A CAVIN1 CEMIP2 MYO1B NIBAN2 DHX32 FYN PTPRK EVL WWC1 ANK3 WIPI1 HEBP1 LMO2 USP44 CAMK2N1 RIN2 LPXN WWC2 ANXA1 NINJ1 TM6SF1 LAPTM5 FRMD6 EZH2 GPRC5A DOCK2 EMP2 SH2D3C RNASE4 SUMF1 DAB2 TBC1D2 EFEMP1 CALD1 LAPTM4B SFN MDK TMEM131L GALNT3 TLCD1 CDS1 FBXO32 ANXA2 BCL2 CLDN4 PXK TCF4 PYGL E2F8 RABGAP1L SPARC SLC44A3 SNX24 CRAT GEM DCBLD2 LDHB JAKMIP2 CFAP251 CD55 PTGES LAYN SAMSN1 PPARG MYCBP2 TAGLN VASN SH2D4A PRXL2C ST6GAL1 OPTN SEMA3A TNC DPCD COL12A1 LY6K BIN1 FN1 ZNF462 AREG RAB38 PTGR1 ITGA4 TPST1 SH3D19 CTSV RAB32 FILIP1L ADGRA3 DUSP5 SERPINE2 S100A16 PROSER2 CTSL MYO1G ABCC3 PAWR ZFP82 BEND5 VAV1 SYK RASSF2 CSK CD109 SOWAHC TP53I3 FZD7 MMP7 LMNB1 ACAP1 ARHGEF10 SELENOW PTPN22 GSN IQGAP2 MBOAT2 CA12 ZNF107 CDH1 HES1 SATB1 WIPF1 PAPSS2 NTN4 IGF2BP2 CCN1 MPDZ MMP14 SDC1 MECOM PLAT PARVA PAG1 MARCKS SDC4 HSPA2 TRIP6 ATAD5 UPP1 FMNL2 NR2F2 CCND3 GCSAM TUSC3 PTGFRN POPDC3 PHLDB2 PAM DIP2C WLS ATP1B1 CEP15 ENAH GALNT11 GIMAP7 DLC1 EXT1 CAVIN3 MATN2 NRN1 S100A10 KRT13 EVA1A FGFBP1 ODC1 KRT80 CD247 GYPC MTUS1 NMU CD276 SERPINH1 BDNF AKAP12 FOXQ1 RBMS3 NELL2 RAB34 IFIT1 COL18A1 EFNA1 IFI27 CHI3L2 GNPDA1 PPP1R26 BMP4 MAP4K1 PMP22 LAMC2 CDC14B LAT RFXAP ZBTB38 ZNF708 TSC22D1 BCL11B PTPN7 CACNA2D3 PVRIG PTPN6 FBXO43 SOX9 TWIST1 EAF2 ALDH2 SCEL SLC17A9 RNASEH2B RHOD PDP1 LEF1 F2RL1 GNA15 CYB5R2 CKAP4 SPINT2 ALPK2 THBS1 GAS6 SRXN1 TGIF1 SRGN NFATC3 TSPAN8 RRAS SERPINB1 P2RX5 CFL2 CEBPD ORC1 LMNA CCDC28B LSR MOCOS INPP1 GDF15 ALK LRP11 EPB41L4B EFEMP2 SLC67A1 TGFB1I1 PHLDA1 MIMS2 ALDH3A2 ITGA2 C16orf54 FAM117A LIMA1 ARHGEF5 CAMSAP2 ELF3 GULP1 RGS16 CAST ASPH LYL1 TMBIM1 ARHGDIB SERINC2 LAMC1 NQO1 MEIS1 C1R ESRP2 CXCR4 CLDN1 CELF2 PLK2 GFI1 CORO1A SHROOM3 COCH CAV2 ZNF100 CPE MND1 CBR1 FERMT2 CENPU RHPN2 DDR1 FES LARP6 CD74 EPHA2 MAP1B SERTAD4 RUNX3 RAI14 CD70 CDC42BPB CTSZ EGFR KIF15 TGFBI MCM2 CXCL2 AKR1C1 ADA STAP2 MYL9 RAB17 SHC1 CTSB TUBB6 DHRS3 KRT6A E2F2 LOXL1 TMEM98 CLEC11A MSANTD3 MT1E UGT3A2 DCK RBM38 SQSTM1 NT5E TLE1 NLRC3 LAMB3 LRRC8C SEC11C METRN HSPB8 YAP1 DOCK10 NUP210 RAB25 RAG1 FAM43A FZD6 STC2 ITGA3 SLC43A1 TMEM51 CBFA2T3 NHSL3 ENC1 KRT18 PGAP4 PALLD SIX4 CTTN OSBPL1A PLAUR CD48 COL4A1 COL5A1 FUCA2 TPBG RAB31 PDGFC INHBA AKNA NRROS ID1 KRT15 PTPRC SVIL RRAGD MXRA7 TFPI2 ALDH1A3 GPX8 TIFA SH3PXD2B EGR1 CADM1 FAM241B ACSL5 LTBR GATA6 TMC4 APLP2 POU2AF1 ALDH5A1 TNFRSF12A MYO1C CD151 ADGRL2 LAMB1 MISP PTK2 WWTR1 CTSS CD83 CDKN2C PINK1 CDC42EP3 COL1A2 FOS HTRA3 PDE7A GIMAP2 MGST1 FHL2 LAT2 GLCCI1 BHLHE40 CTBP2 NECTIN3 SEMA3C PLCG2 HTRA1 TPM1 MPZL2 MITF MLF1 AXL MGLL ANXA4 COL16A1 ITGAV RBPMS CYBA TWF1 LUM ZNF22 TACSTD2 CLIC3 SSBP2 CYFIP2 DSG2 N4BP2 CNN3 NEK6 CENPV PCBD1 KRT19 SERPINE1 RHBDL2 ICAM2 IGFLR1 ARHGAP29 RAMP1 TMEFF2 HSPA1B GPNMB GZMB AJUBA TBC1D10C RFTN1 BAG3 CNTRL ERRFI1 GIPC1 DKK1 LCK SNX9 BIN2 EPS8 MYB ANXA5 CXCL1 PDLIM1 PRKCB AMIGO2 PLEKHA1 CLIP4 TNF BLVRB NASP RGS20 ASPHD1 SLCO1B3 BACE2 GNG12 RHOBTB3 SULF2 HIBADH NAV2 ARMH1 MANBAL TM4SF1 CALU KRT7 TOM1L1 MMP1 GAS1 CD59 VEGFC TESC LTBP2 HLA-DQB1 ITPRIPL2 SERPINB6 ST8SIA4 PRR15 SLAIN1 JUP EVI2B XYLT1 PIK3AP1 AVPI1 HLA-DPA1 COL4A2 KRT17 BCL9L GAS2L3 CTNNA1 DEF6 GRAMD2B TOP2B BLM NECTIN2 MICALL2 LAMP5 TBX3 GSDME PLPP2 TAF5 EDN1 DSP TIMP2 LAMB2 WASL P4HA2 UGCG MX1 STARD10 FLI1 UACA S100A2 TNFRSF11B ANXA10 PLOD1 CYP24A1 KLF5 CTDSPL NFKBIZ PLEC GPC1 ME1 SYTL2 FNDC3B TJP1 MYLK RBBP4 PITX2 RAB11FIP5 CD44 ITGA6 SLC25A19 SUSD3 CORO7 RUBCNL ACTN1 PRNP SELL SDC2 SIPA1L2 THSD4 MLPH COL7A1 INHBB RCSD1 TRIM47 KRT14 CAP2 CD53 ST6GALNAC2 BAHCC1 CDA LITAF SLA RASAL3 GNAI1 IER3 N4BP2L1 LCP1 TRIM2 C1S AEBP1 COPZ2 AKR1C2 FJX1 IRF8 PDIK1L SGK1 ANXA3 NCKAP1 ADAM9 PMEPA1 TNNT1 SNAI2 CTSA LGALS3 DUSP2 TRAF3IP3 LY75 RND3 ITGB1 EMP1 PXDC1 PTPRM HTATIP2 THAP10 SGCE LIG1 TSKU KLF4 TPM2 FOSL1 NFIB FERMT3 GPX2 TSPAN13 CD9 SPRY2 HLA-DRB5 ACSS1 BAIAP2L1 GNA11 STK10 CAPN2 FLNC HHEX AFAP1 TNFAIP8 MYO1E TANC1 SACK1H ADM MICAL1 FOXC1 GOLM1 FAT1 BAMBI IFI6 KRT81 ADRB2 DUSP23 BATF ELF1 ITGAL MGAT4B TUBB2A ATF5 SPR CD3D KHDRBS3 PIK3CG AP1M2 ADAMTS1 WDFY4 ARHGAP45 C19orf33 S1PR4 SCG2 SLC16A4 BATF3 DKK3 MYOF TSPAN15 ADORA2B FSTL1 MVP CCN2 RHEX MYC SNX7 C3 CLEC2B CST3 PYCARD LGALS3BP LAMA3 CCL3 RAB13 MET SLC43A3 PPIC MOB3A NPDC1 JUN TFAP2C TMEM45A MEF2C CRABP2 CHST11 TGM2 HCLS1 SPATS2L PLPP3 PRKD1 LGMN AHNAK IFT43 PLEKHO1 ARID3A ITGB5 PPP1R13L ARHGAP30 MUC20 DPYSL3 TACC2 FTH1 APP RARRES1 F3 MATK FLRT3 CDH2 CRIM1 TMEM40 DNAJC12 LBR PLAU EMB HCFC1R1 PLOD2 ITGB2 PLEK2 GPRC5C HMGB1 NUPR1 IGFBP2 ZNF92 LIMCH1 FLNB FNBP1 BLVRA TEAD4 TMEM170B BCAR3 DUSP1 RASEF STEAP1 KRT8 ASAP2 FKBP10

Column: 41598_2025_23435_MOESM9_ESM.xlsx-GDSC_PDX_TCGA_MITOSISi_EMC_S2-Gene_Symbol; 41598_2025_23435_MOESM9_ESM.xlsx-GDSC_PDX_TCGA_MITOSISi_EMC_S4-Gene_Symbol
Genes (763): SEMA3C PLAT LAPTM5 WIPF1 PRXL2C ADAM9 CALD1 ALDH5A1 PXDC1 LCP1 TMEM170B PALLD TOP2B HTRA3 TWF1 IFT43 CAV2 RRAS RRAGD ITPRIPL2 LAT CDH2 S100A6 EMP2 CTSB MEF2C STAT5A NLRC3 TMEFF2 DCK XYLT1 LCK TNFAIP8 SLC25A19 STC2 SNX9 CALU GEM CD53 MATN2 LMNA EPHA2 TRIM47 ELF1 RFTN1 SPRY2 CDS1 GTF2IRD1 ADGRA3 ST6GAL1 SAMSN1 CARD8 TNFRSF12A ANXA2 DPYSL3 RBBP4 AHR COL18A1 CCDC28B ALK EMB PXK PRR15 MGAT4B E2F8 ITGA3 ESRP2 DDR1 NUP210 ACTN1 NMU TSPAN13 COL17A1 BAIAP2L1 HLA-DPA1 RHOD SPINT2 CDC42BPB NFIB SYK ANXA5 TPM1 FZD7 ITGB2 RAMP1 YAP1 RARRES1 MYO6 GNG12 KRT7 GZMB EPCAM ATF5 CLDN1 CD9 AXL SQOR FBXO43 IER3 TACSTD2 STARD10 S100A16 GNAI1 DSG2 ARHGDIB STAP2 N4BP2 NASP FJX1 DEF6 ITGB1 NHSL3 IGFBP6 PITX2 RUNX3 ASPH MYO1E SGK1 SLA IFI27 PTPRF EFEMP2 IFIT1 FTH1 CRAT TIMP2 FAM114A1 LMO2 LMNB1 PDE7A CD247 ATP8B1 PTPN6 CPE POU2AF1 MPZL2 CEBPD IQGAP2 LRP11 THSD4 ICAM2 DUSP5 EPS8 PRKD1 LYL1 GAS1 PLAUR PACSIN3 HLA-DQB1 THBS1 IRF8 CD74 SEMA3A HSPB8 TM6SF1 LAYN F2RL1 CCN1 GALNT11 TSC22D1 PIK3AP1 BIN2 UPP1 KIF15 MICALL2 BATF DLC1 DKK3 MAP1B SIPA1L2 CDC14B TGFB1I1 ENC1 WIPI1 PDLIM1 TRIM2 S1PR4 GAS2L3 TMEM51 HVCN1 SHC1 CORO7 ITGAV SERTAD4 C1S CD48 PRSS23 ADAMTS1 CYBA GOLM1 ME1 RABGAP1L TNC CA12 HIBADH FBXO32 EVI2B PLAU OSBPL1A AKR1C2 ITGA6 MISP SELL PLEKHA1 TPBG FOXC1 BEND5 LARP6 GNA11 HLA-DRB5 AREG BAHCC1 SFN CDH3 BCL9L EDN1 GAS6 LAMC1 CLEC2B SLC16A4 ADM GFI1 CD151 PAM LAMP5 COL1A2 SGCE DUSP4 GCSAM ZNF92 FERMT3 RAI14 RASSF2 DCBLD2 INHBA FLRT3 SLCO1B3 FAM241B LY6K LAMC2 NFKBIZ MXRA7 RFXAP COPZ2 CENPU MBOAT2 VRK1 BCAR3 ARID3A P2RX5 SQSTM1 PTGES MOCOS PVRIG SOX9 CFL2 MMP1 ANXA4 LIMA1 GMFG PLBD1 KRT8 KLF4 NIBAN2 ACSS1 DKK1 SNX7 FKBP10 BHLHE40 LAMB1 TIFA PARVA SLFN11 PYGL DIP2C C4orf46 POLQ S100A14 SLC43A3 PRKAG2 AKR1C1 PPP1R13L SUSD3 RNASEH2B SERPINB6 RGS16 QPCT CKAP4 STK10 TWIST1 TGIF1 FLI1 CELF2 CHST11 MYCBP2 INHBB PRNP GNA15 TBC1D2 EFNA1 PLEKHO1 CBFA2T3 RND3 ANXA10 NFATC3 PHLDA1 PRKCB TPM2 GPC1 PLCL2 ITGB5 CAVIN1 SACK1H LAMB2 ASPHD1 DOCK10 NECTIN2 MANBAL TM4SF1 CEP15 PTPRK CD55 TUBB6 RAB34 PPP1R26 LAT2 ALDH1A3 MYO1F CD59 IFI6 ARHGAP45 MARCKS GIMAP2 TNFRSF21 EAF2 C16orf54 CDH1 HEBP1 CXCL1 CST3 CAMK2N1 PMP22 GIPC1 DHRS3 CYB5R2 CLIP4 PAPSS2 WWC1 POPDC3 CTSS IGFBP2 MEIS1 MYOF IGF2BP2 HTATIP2 LTBR CTSL MLPH AHNAK GALNT3 S100A13 KRT15 BACE2 ITGA4 MYO1C KRT17 HSPA2 RBM38 PDGFC FOSL1 CD109 TSPAN8 STEAP1 DNAJC12 TNFRSF11B COCH ANK3 TSKU HCFC1R1 SIX4 PHLDB2 S100A10 ATP1B1 MVP LGALS3BP CNTRL CCND3 VAV1 FES PPIC TMC4 SATB1 TESC ARMH1 FOS NQO1 TFPI2 PTPRM RBMS3 LTBP2 MT1E FMNL2 ANXA3 RAB17 MET METRN BIN1 ADORA2B APBB1IP HTRA1 GLCCI1 TBC1D10C CD83 ACAP1 C3 CCDC80 P3H4 CAPN2 RAB25 KIFC3 COL7A1 PGAP4 AJUBA DPCD COL16A1 FGFBP1 FOXQ1 CHI3L2 CLEC11A BLVRA CTBP2 WLS SPATS2L USP44 RASAL3 SCG2 SYTL2 PCBD1 EVL HMGB1 COL5A1 LPXN DAB2 CDC25A N4BP2L1 GULP1 TFPI CAP2 CLDN4 SH2D4A SNAI2 MGLL MTUS1 IRAG2 CXCR4 CDKN2C GATA6 CTSA RASEF BCL11B NCKAP1 SERPINB1 ARHGEF5 PTPN7 LAPTM4B PIK3CG RIN2 AGR2 CTSZ JUN MAP4K1 SULF2 EGR1 C1R F3 RAB11FIP5 TJP1 APLP2 ARHGAP30 TBX3 DUSP2 SPR GPX2 PLOD1 PPARG WWTR1 JAKMIP2 CLIC3 AKNA RGS20 HSPA1B YES1 CTTN TANC1 ZNF708 TUBB2A TEAD4 PTGFRN TMEM131L SNX24 ITGAL CD70 HCLS1 TACC2 HHEX TAF5 MDK MPDZ AHNAK2 PLPP2 CDC42EP3 ARHGEF10 MOB3A AKAP12 NINJ1 MECOM FN1 GPRC5A ADA CTSV MX1 PAG1 P4HA2 GBP3 PLEK2 FZD6 DUSP23 BDNF CSK GSDME NELL2 SVIL ALDH2 SDC4 TNF ATP9A ZNF462 LOXL1 UACA TUSC3 EGFR NECTIN3 LGALS3 PAWR MCM2 GPX8 PTPRC COL8A1 MLF1 CTNNA1 FUCA2 ITGA2 LAMB3 TSPAN15 CCN2 TOM1L1 GSN IGFLR1 AVPI1 MND1 SRGN AMIGO2 HSPA1A FNBP1 NRN1 ATAD5 TCF4 GNPDA1 EXT1 RAG1 FAM117A MIMS2 CCND1 ZNF100 CDCP1 ASAP2 TP53I3 MMP14 CNN3 RHPN2 RHEX GRAMD2B DOCK2 UGT3A2 LAMA3 CLDN7 MYL9 SERPINE1 FAM43A MYLK MTCL1 TNNT1 APP CD276 LIMCH1 NR2F2 LIG1 SELENOW INPP1 SLC43A1 NUPR1 MYB MATK SH2D3C ANXA1 TLCD1 BATF3 EVA1A SUMF1 LEF1 TRAF3IP3 ABCC3 FRMD6 DUSP1 NEK6 TFAP2C PLCG2 SERPINE2 SH3PXD2B SOWAHC SH3D19 WWC2 FAT1 CBR1 MGST1 SHROOM3 MYC CCL3 SSBP2 TNFSF13B MITF ARHGAP29 LSR TMEM98 DHX32 KRT19 FSTL1 GPRC5C RUBCNL PDIK1L ACSL5 CD3D MYO1G SLC44A3 PINK1 AFAP1 TRIP6 NRROS FNDC3B ALDH3A2 CADM1 EMP1 ZFP82 NAV2 CD44 PLPP3 NTN4 DSP E2F2 BCL2 PTGR1 GPNMB BLM EZH2 PLK2 RBPMS SPARC FLNC PLEC HES1 PDP1 C19orf33 LRRC8C ADGRL2 THAP10 CXCL2 ZBTB38 LY75 LUM EPB41L4B RAB32 SLC67A1 TMBIM1 LBR SRXN1 ZNF107 CORO1A CAVIN3 FERMT2 BAMBI UGCG CAMSAP2 KLF5 ID1 TLE1 SLAIN1 RAB31 WASL TGM2 RCSD1 COL4A2 PTPN12 SLC17A9 PTPN22 CEMIP2 RHOBTB3 TAGLN COL12A1 TPST1 GYPC VEGFC SERPINH1 KRT80 ERRFI1 PTK2 ALPK2 CENPV RNASE4 FHL2 PMEPA1 CTDSPL PYCARD OPTN MSANTD3 S100A2 ST6GALNAC2 BLVRB VASN SDC1 BAG3 NPDC1 LGMN MYO1B ORC1 ZNF22 COL4A1 AEBP1 KRT81 CYFIP2 CACNA2D3 RAB13 PLOD2 CRIM1 ST8SIA4 TMEM45A CAST TGFBI PROSER2 SDC2 GDF15 ENAH KRT18 TSPAN4 WDFY4 NT5E AP1M2 EFEMP1 ELF3 GIMAP7 SERINC2 BMP4 RAB38 MICAL1

Column: 41598_2025_23435_MOESM9_ESM.xlsx-GDSC_PDX_TCGA_CYTOi_EM_S1-Gene_Symbol; 41598_2025_23435_MOESM9_ESM.xlsx-GDSC_PDX_TCGA_CYTOi_EM_S3-Gene_Symbol
Genes (708): GMFG PALLD WWTR1 CAP2 POGLUT3 EFEMP1 SHTN1 IGFBP6 RUNX3 MYOF KRT5 ANXA2 CYP24A1 RRAS ANGPT1 SDC1 SP110 OPTN CEBPD NPDC1 PKP3 TUBB6 THAP10 TEAD4 S100A10 KLF5 HES4 PARVA MPZL2 PRSS23 LCP1 HVCN1 ANXA4 RAB13 CTSS SOWAHC CD44 FAT1 ACTA2 BLVRA SLC67A1 STARD10 ALDH1A1 ZNF83 TIMP2 FHL2 YBX3 THBS1 ESRP2 LGALS3BP FERMT1 STAP2 ARHGAP30 LTBR RIN2 CDCA7 INPP1 DUSP5 DCK FLNB MYL9 VSNL1 BAIAP2L1 PSMB9 PMP22 LTBP2 S100A14 TGIF1 CYBA GOLM1 JUP CDH1 PIM2 TSPAN13 PLEK2 OSBPL1A NEURL1B CAPG LAMA3 ALDH3A2 TSPO FNDC3B CCN1 CTSV SAMSN1 NMU SH2D3C FZD6 DUSP23 MISP FN1 CD53 AKNA GAS2L3 AHNAK TNFAIP3 ODC1 DOCK8 ST6GAL1 EGR1 IL1B CAST SPINT1 RAB11FIP5 CHST2 FTH1 PLEKHA1 PRKCZ PYGL MAP7 TUSC3 DKK1 EGFR LEF1 SRXN1 C3 SOX9 CHI3L2 PPIC KRT17 RIPOR2 NT5E RASEF ATP8B1 SH2D4A HSPA1B CBFA2T3 IFITM3 NIBAN2 CFAP251 GPX8 EVI2B MOCOS CAMSAP2 MYLK NEXN MAP1B RNF130 KRT8 PVRIG DHRS3 SULF2 TAF4B GSN CFH DSC3 ENC1 S100A6 PCBD1 CD9 BIN2 HSPA1A TIMP3 ANK3 IRF6 VPS37B DDX60 TENT5A CLDN1 RHPN2 ACAP1 TMEM131L FBXO32 TCIM GCSAM RNF128 GBP3 SERPINB3 TJP1 GTF2IRD1 CXCR4 TMEM51 PTGFRN ME1 INHBB KRT19 BAG3 PAWR ARHGAP29 FAM20C LCK PTPN22 MMP14 EPHA2 ATP1B1 KRT80 HCLS1 DUSP4 EDN1 BTK RAB38 GLMP ASPH ENAH DCBLD2 MYO1B KLF4 FERMT2 EFNA1 ITGAL KHDRBS3 RHOBTB3 COL3A1 C1RL GLI3 CDH3 MYB SPARC PLAUR TBC1D2 CXCL1 ARHGAP23 CTSH PCDH9 RFTN1 ALDH1A3 IGF2BP2 IL13RA1 MECOM SERPINE2 CLDN7 HTRA1 ZEB1 CYBRD1 RAB34 SGK1 CAV2 SNAI2 CYB5A CFL2 SLAIN1 TNC MGLL IRF8 ZCCHC7 TNFRSF12A IFI16 CST3 SLA NID2 HLA-DPB1 LYPD6B GAS6 RGS20 TBC1D8 NQO1 UPP1 TRAF3IP3 COL18A1 FSTL1 TNNT1 APBB1IP OASL EPS8 ARHGAP32 S100A16 GNA11 GPRC5C NTN4 IGLL1 CAPN2 NLRP11 COL4A5 ADA LAPTM4B LY6K HLA-DMB OVOL2 CBR1 PPARG PIR SACS LY75 MND1 EMP1 AREG TACSTD2 KRT13 CDC42EP3 MT1E GNG12 MID1 ARHGEF5 NFKBIZ PXDC1 FOXC1 WWC1 MYO1G BEX2 INHBA RTL8C SERPINH1 SELL F3 YES1 RHOD THBS2 LSR CXCL2 TIFA PKP2 S100A2 RAB25 LMO2 GATA6 S100A13 LAPTM5 SERINC2 SH3PXD2B ITGB5 PRNP SELENOP C19orf33 COL8A1 PLOD1 HLA-DMA RAG1 BACE2 PRXL2A MLF1 LAMB3 TMBIM1 PLOD2 AP1M2 PSMB8 GALNT11 RAB31 POPDC3 PAM NQO2 LACTB2 CTSL STEAP1 ELF3 COL4A2 PDLIM1 ITPRIPL2 SERPINB6 SYTL2 TAF5 SVIL AKR1C2 HTATIP2 TMEM40 APP MMP1 GYPC TSPAN6 PTPRK EAF2 SYK RAC2 SNX7 CELSR1 IFIT1 CDS1 GIMAP2 FKBP10 PLAT ULBP2 FOS CTTN DOCK11 KRT7 AHR NCF4 MICALL2 CD59 MFNG DKK3 TESC HES1 FUCA2 COL4A1 SDC4 P2RY10 PRKAG2 CRAT GDF15 ANXA3 TPBG TNFRSF21 ID2 IFI27 GRAP AKR1C1 CDH13 PLAU CNKSR3 FCRLA MB TOM1L1 LGMN TNFAIP8 DLK2 KRTCAP3 ADORA2B RAB39B ITGA2 MMP7 ADM NRROS VAV1 CKAP4 CTSZ NME3 GSDME S100A7 LAMB2 PHLDA1 PLS3 CAMK2N1 KIF15 CTBP2 AJUBA AHNAK2 BLVRB KRT15 DTX1 TRIM2 COL1A2 PTPRC IFITM1 ASAP2 GALNT18 SERPINE1 JUN SCEL GJB5 SERPINB2 SMARCA1 ITGA6 OCIAD2 FLI1 BMP4 IER3 NRIP1 VPREB3 RCSD1 GULP1 SLC44A3 RASSF2 FYN WIPF1 MDK TRIP6 PPP1R26 EMB LLGL2 ANXA1 RAB17 CD48 VIM SPATS2L FAP PLPP3 ST6GALNAC2 BAMBI CD55 KRT18 COL5A1 ASRGL1 PLAAT4 CTDSPL PRR15 MMP10 ATP9A AGRN TM4SF1 NFIB SHROOM3 LDHB MGST1 COL11A1 LYL1 SRGN MUC20 LRP11 PLK2 KRT6B AXL EMP2 ADRB2 MARCKS PTPRF GPNMB HDGFL3 CD3D WLS BCAR3 DHX32 SAA1 CYFIP1 RHBDL2 NLRC3 YAP1 P4HA2 BMAL2 CLDN4 IFITM2 CDCP1 COL1A1 TGFBI CTNNA1 BLM SNX9 MBOAT2 HEBP1 CDA TUBB2A PAPSS2 LIMCH1 LITAF RNASEH2B AGR2 SLC27A2 TAGLN ITM2A PMEPA1 ADAM9 PLSCR1 SCARB2 GLCCI1 BASP1 MEST SPINT2 FGFBP1 CLIC3 CCN2 SACK1H GBP1 ADGRA2 LMNA LIMA1 OAF ARMH1 DNAJC12 LDAF1 RIMS3 ARHGAP45 PLCG2 CEP15 DSG3 C1S APOBEC3G PPM1H PROSER2 PRRG1 AIM2 ACTN1 SRPX2 HSPA2 NUPR1 KCNJ15 CCDC80 DEF6 PIK3AP1 LARP6 SVIP GNAI1 ITGB1 ICA1 TMC4 FAT2 KDELR3 ID1 NIBAN3 DDR1 CRABP2 VRK1 SLCO1B3 FERMT3 TCF3 TLCD1 FRMD6 CNTRL SUSD3 IRAG2 FILIP1L LAMC1 NECTIN2 CASP1 ZHX2 DSP AVPI1 PDLIM4 DOCK10 KRT6A GPRC5A CNN3 BNC1 SSBP2 E2F2 TES AMIGO2 PIK3CG FOXL2 EPCAM RASAL3 FOXQ1 CD72 LAMC2 SRPX CD74 MSN RAB32 JAKMIP2 SYCP2 SPR CYFIP2 PIMREG PRXL2C ZNF101 TRIM22 SQSTM1 LUM CELF2 GPR160 GPX2 EPPK1 RGS16 AK4 MIMS2 RUBCNL EFEMP2 CALD1 EXT1 SLFN11 SEC11C LAT2 SGCE POU2AF1 RBM47 ITGA4 COL7A1 RAI14 CCND1 SFN ARHGEF10 PLPP2 ATF5 COL5A2 WDFY4 TSPAN8 ERRFI1 DSG2 RND3 TCF4 NR2F2 PLBD1 FOSL1 DSE MATN2 CORO1A CLEC2D AEBP1 MYO1C CTSB HLA-DPA1 SPRY2 ITGB2 GALNT3 ICAM2 TCEAL3 EML6 TBC1D10C SEMA3A ANXA10 BEX1 ARHGDIB NCKAP1 QPRT VEGFC CD70 PHLDB2 LOX TCEAL9 HOOK1 ZNF22 SELENOW CDC25A KRT14 EVL KCTD3 TEX19 SCG2 MYO6 FOXF2 LPXN CD83 CD151 PTGR1 DOCK2 LGALS1 SLC16A3 PXDN ADGRA3 TMEM45A P2RX5 PRKCB STC2 UACA CD276 C1R COL17A1 MAP4K1 LGALS3 SIX4
